Paper: PMC11686168
Source: Rummagene, which extracts columns of genes from supplementary tables. Genes are given as human symbols even where the study used another organism, and not in the table's order.

Column: 41467_2024_54887_MOESM6_ESM.xlsx-Supp_Figure_3-gene_symbol
Genes (177): RPL31, TMPO, SYCP2L, NKRF, IRX5, COL6A3, ERGIC3, AWAT1, ADNP, ITGAV, RNF213, DSC1, COPE, DHX8, CLTC, TIMMDC1, HNRNPUL1, RPL3, EPPK1, MED1, DIS3, RACK1, TPD52, PLEC, ASPM, DAZAP2, CKAP5, VPS54, NOL11, PSMB4, PPL, PLK2, POC5, DDX27, SPTAN1, PHF20L1, GTF2I, COL1A2, BMS1, MPC1, TNIP2, DCD, EIF3D, ANLN, ECE1, HELZ2, RPL13, S100A9, VIM, NOP9, EIF3M, SRSF11, STAT2, AQP3, AP1M2, ITGA3, CCDC169, SLC11A2, CNN1, INPP5F, CPS1, PARP14, RPS26, HBB, NUP160, TXNDC12, DDX60, COA3, CHD8, XRCC5, EIF3H, CTNNB1, ELAC2, DYNC1H1, IFIT2, MUC1, FASN, FNDC3B, BCLAF1, AKAP12, PELO, MOGS, HSP90AA1, SHMT2, CYP51A1, ZFYVE21, STT3A, MAP6D1, FLG, GPX1, COPB2, FXR1, MVB12A, LONP2, KRT14, TTN, RABGEF1, IL1RN, UBL7, TXNIP, RCOR1, SMC1A, RNASEH2A, HNRNPA2B1, SAFB, FBXW11, AMOTL2, CCND1, APOB, RPA1, DAP3, MUC16, CNP, CDCA8, KRT1, MPDZ, PI4KA, MTCH1, ATP5F1A, TG, SCEL, TMED10, SMURF2, POF1B, LMTK2, COG1, RPL5, PRKDC, SH3GLB1, RPL8, DEK, DSP, COPS7A, STAT6, TTC39A, ADIPOR2, LARS1, GPRC5C, ANO6, PMVK, BZW1, NFE2L2, RPS19, RPS21, CDK9, DDX21, EEF2, CREBZF, CFL1, PPP6C, NEDD9, CENPF, PAPSS1, PDCD4, C1orf21, SF3B3, RPN2, TRIM28, RPL14, CDK6, PPIA, SCD, CAD, NDUFAF4, PHB1, CCDC88C, PRRC2C, ZNF365, FCGBP, CYP11A1, FGA, SUSD3, NT5C2, CAPNS1, ISG15, GPBP1, RPL11

Column: 41467_2024_54887_MOESM6_ESM.xlsx-Supp_Figure_3-gene_id
Genes (178): KRT1, TIMMDC1, PI4KA, PSMB4, CNP, SHMT2, ITGA3, HNRNPA2B1, ITGAV, TMED10, COL6A3, DYNC1H1, AQP3, MPC1, DSP, CREBZF, PRKDC, RPL3, DDX27, RPL11, CAPNS1, CYP51A1, DCD, NT5C2, RCOR1, SF3B3, STAT6, DDX60, EIF3M, HELZ2, ERGIC3, PAPSS1, CFL1, HNRNPUL1, CKAP5, ISG15, XRCC5, SCD, CAD, RPS26, CLTC, SYCP2L, GTF2I, PARP14, CDK9, NEDD9, TNIP2, ATP5F1A, EPPK1, IFIT2, MOGS, RPL31, SMURF2, MUC16, RACK1, PMVK, TMPO, INPP5F, RPA1, PELO, ANO6, MVB12A, DAZAP2, KRT14, ELAC2, APOB, CHD8, TG, PRRC2C, ECE1, FLG, POC5, ANLN, ASPM, STT3A, TXNIP, DDX21, CPS1, BZW1, MTCH1, PLEC, RNF213, GPX1, UBL7, GPBP1, CCDC88C, ZFYVE21, CYP11A1, COA3, PDCD4, RPL8, AWAT1, TTC39A, COG1, FGA, RPN2, LARS1, S100A9, PLK2, COPB2, DSC1, SAFB, DIS3, MAP6D1, SEPTIN11, SMC1A, EIF3D, COPE, HSP90AA1, POF1B, HBB, SUSD3, TXNDC12, RPL14, NFE2L2, CTNNB1, RPS19, FNDC3B, NDUFAF4, ADNP, NKRF, RPL5, RPL13, CNN1, PPP6C, CDK6, LONP2, SPTAN1, NOL11, RNASEH2A, STAT2, EIF3H, RPS21, MUC1, AKAP12, CCDC169, SRSF11, ADIPOR2, AMOTL2, EEF2, COPS7A, BCLAF1, SLC11A2, NUP160, SCEL, DEK, CCND1, TTN, SH3GLB1, VPS54, CDCA8, C1orf21, TPD52, GPRC5C, FASN, PPL, IRX5, DAP3, IL1RN, TRIM28, MARS1, MED1, PHF20L1, ZNF365, VIM, BMS1, PPIA, FXR1, CENPF, NOP9, DHX8, MPDZ, AP1M2, PHB1, FBXW11, LMTK2, RABGEF1, COL1A2
